Paper: PMC7401871
Gene lists read by software from the paper's tables and supplementary files (Rummagene). Names were converted to human gene symbols, whatever the organism studied; row order is not kept.

Column: children-07-00078.nxml--Hope_Scale
Caption: the eigenvalue of the 27 variables is greater than 1 which is given in **Table 3**  The exploratory factor analysisHope (2.597) *C6C4C3C5C1C2
Genes (15): ATP5PF C2 C3 C4A C5 C6 F2 F3 F5 F7 F8 HMX1 PSMD1 RLN2 RPS5

Column: children-07-00078.nxml--Expressions_1
Caption: the eigenvalue of the 27 variables is greater than 1 which is given in **Table 3**  The exploratory factor analysisHope (2.597) *C6C4C3C5C1C2
Genes (8): ATP5PF F2 F3 F5 F7 F8 PSMD1 RPS5

Column: children-07-00078.nxml--Component
Caption: the eigenvalue of the 27 variables is greater than 1 which is given in **Table 3**  The exploratory factor analysisHope (2.597) *C6C4C3C5C1C2
Genes (6): ATP5PF F2 F3 F5 F7 F8

Column: children-07-00078.nxml--Unnamed_2
Caption: the eigenvalue of the 27 variables is greater than 1 which is given in **Table 3**  The exploratory factor analysisHope (2.597) *C6C4C3C5C1C2
Genes (5): C2 C3 C4A C5 C6
